Source: Rummagene, which extracts columns of genes from supplementary tables. Genes are given as human symbols even where the study used another organism, and not in the table's order.

Genes (8): PSENEN, ZC3H14, ENAH, APBB1, ADAM10, APH1A, BACE1, MAPT
Column: v1.xml-Table_1-Caenorhabditis_elegans

Paper: PMC3902020
